Paper: PMC6476988
Gene lists read by software from the paper's tables and supplementary files (Rummagene). Names were converted to human gene symbols, whatever the organism studied; row order is not kept.

Column: fimmu-10-00764.nxml--Gene
Caption: APS is strongly associated with genetic abnormalities (**Table 1**)  Genetic risk factors associated with athero-thrombosis in APSMHCPAI-1EPCRProthrombinTFPITNFaGPIa GPIb-alphap-selectinPSGL-1B2-GlycoproteinTLR4
Genes (7): HLA-C ITGA2 PROCR SELPLG SERPINE1 TFPI TLR4
